Paper: PMC9103489
Gene lists read by software from the paper's tables and supplementary files (Rummagene). Names were converted to human gene symbols, whatever the organism studied; row order is not kept.

Column: IDRD_29_2072542.nxml--Formulation_code; IDRD_29_2072542.nxml--Formulations
Caption: The results of PS and PDI of the prepared ethosomes are presented in **Table 4**  Vesicular size, PDI, zeta potential (ZP), EE%, and % drug released after 6 h (Q6h) of DOM-loaded ethosomal suspension (mean ± SD, n = 3)F1F2F3F4F5F6F7F8F9F10
Genes (8): ATP5PF, F10, F2, F3, F5, F7, F8, F9
